Source: Rummagene, which extracts columns of genes from supplementary tables. Genes are given as human symbols even where the study used another organism, and not in the table's order.

Genes (19): DOCK8, COL7A1, ARID1B, SETD2, POLE, ROS1, PRDM1, ZFHX3, ABCC4, CDH1, TRRAP, SLX4, BLM, MGA, EPPK1, RICTOR, PIK3C2G, FAT1, APC
Column: aav9778.nxml--Nonsilent
Caption: we unexpectedly found that the CDH1 gene has the highest variant frequency and density (**Table 1**)  Summary of germline variants that are presumably pathogenic.Genes with presumably pathogenic germline variants are shown in the order of their densities of nonsilent variants (left, only genes with 5% or higher variant frequency among our cohort are shown) and numbers of truncation variants (right). AA, number of amino acid residuesGenePOLD1POLEPOLQRAD51DRUNX1T1CYP2D6ERBB2ERCC4EXO1FANCASBDSSF1SMARCB1TLR4

Genes (14): GSK3B, GJB2, PALB2, BRCA2, CUX1, ATM, HLA-G, SLC25A13, BRIP1, PIK3C2G, B4GALT3, ZFHX3, ITGAV, FGFR3
Column: aav9778.nxml--Unnamed_4

Genes (14): RAD51D, SF1, SMARCB1, POLE, ERBB2, POLQ, FANCA, EXO1, TLR4, CYP2D6, SBDS, ERCC4, RUNX1T1, POLD1
Column: aav9778.nxml--Unnamed_6

Paper: PMC7202881
